Paper: PMC5206965
Source: Rummagene, which extracts columns of genes from supplementary tables. Genes are given as human symbols even where the study used another organism, and not in the table's order.

Column: supp_3.1.e125_Supplemental_data.docx-2-Gene
Caption: Data Supplement
Genes (7): SORL1, TREML2, CASS4, TREM1, ABCA7, MS4A6A, INPP5D
